Gene lists read by software from the paper's tables and supplementary files (Rummagene). Names were converted to human gene symbols, whatever the organism studied; row order is not kept.

Genes (11): BCORL1, BTG2, CARD11, FAT1, ITPKB, KMT2C, KMT2D, NOTCH1, PIM1, SOCS1, TET2
Column: 12883_2022_Article_3031.nxml--Gene
Caption: To clarify the specific lymphoma type, additional immune indicators were assessed. The ALK, CD**1**  Gene mutations detected with NGSBTG2ITPKBTET2FAT1PIM1CARD11KMT2CNOTCH1KMT2DSOCS1BCORL1

Paper: PMC9798623
